Gene lists read by software from the paper's tables and supplementary files (Rummagene). Names were converted to human gene symbols, whatever the organism studied; row order is not kept.

Genes (674): AAAS, ABCC8, ABCC9, ABCF3, ABHD1, ABRAXAS2, ACAD10, ACER2, ADA2, ADAM8, ADAMTS12, ADAMTS14, ADAR, ADCY5, ADCY6, ADCY8, ADD1, ADGRL4, ADGRV1, AFG3L2, AGPAT1, AHCYL1, AHI1, AIM2, AK4, AKAP13, AKR1A1, AKR1B1, AKT3, ALDH1A2, ALPG, AMMECR1L, AMPH, ANKLE2, ANKRD12, ANO10, ANP32A, ANXA2, ANXA6, AP5Z1, APBA2, APH1A, APLP2, APOBEC3B, APOE, APP, AQP5, ARFGAP2, ARFRP1, ARHGAP10, ARHGAP45, ARHGDIB, ARHGEF12, ARHGEF3, ARL16, ARRDC2, ASXL1, ATAD2, ATF5, ATF7IP, ATP12A, ATP2A2, ATP5F1D, ATP6V1E1, ATP6V1H, ATP8B3, B3GAT2, B3GLCT, BAHD1, BAMBI, BAZ2A, BCL9, BDH1, BGLAP, BPGM, BPI, BRCA2, BRD1, BRI3, BTF3L4, BTN3A2, BTNL3, C14orf93, C1QTNF4, C1orf52, C2CD4C, C2orf72, C3, C9, C9orf40, C9orf43, CA14, CACNA1C, CADM1, CADM2, CALCOCO2, CALML6, CAPZA1, CAST, CCBE1, CCDC102A, CCDC167, CCDC59, CCND3, CD59, CDC37L1, CDC45, CDH23, CDH8, CDK12, CDK14, CDKN2AIP, CEP295, CERKL, CFAP100, CFAP44, CHD7, CHMP4B, CLEC12A, CLEC2B, CLEC2L, CLN5, CMAS, CMC1, CNGA1, CNPY4, CNTN4, COG7, COL19A1, COL24A1, COL4A2, COLQ, COQ5, CPQ, CPT1A, CPT1B, CPVL, CPZ, CR1, CRACR2B, CRYBA1, CRYZL1, CTTN, CTTNBP2NL, CUEDC1, CUL4A, CYLD, CYP26B1, CYP4A11, CYTH4, D2HGDH, DCAF10, DEF8, DEFA4, DENND2D, DENND5A, DHRS4L2, DIS3L, DLEC1, DNAAF3, DNAH8, DNAH9, DNAI3, DNAJC14, DNAJC3, DNAL1, DNASE1L3, DPP8, DRC1, DST, DTD1, DTL, DUSP16, DYNC1I2, ECHS1, EGFLAM, EHBP1L1, EIF2B1, EIF2S1, EIF4A2, EIF4A3, ELOVL3, ENDOV, ENO1, ENTREP1, ENTREP2, EPB41L2, EPCAM, EPHA3, EQTN, ERAP2, ERCC3, ERICH3, ETV6, EXOC6B, FABP5, FAM110A, FAM110B, FAM120A, FAM131A, FAM171B, FAM181A, FAM209A, FAM234A, FAM3B, FANCE, FBN2, FBP1, FBXL20, FBXO39, FBXO4, FERMT3, FLOT1, FMNL1, FN3K, FOCAD, FOXJ2, FPR3, FRMD4B, FRMPD2, FRY, FTSJ3, GADL1, GAK, GALNT14, GAP43, GAPVD1, GATAD1, GDE1, GDPD5, GEM, GFPT1, GGT6, GLG1, GLT1D1, GLYR1, GNA15, GOLGA2, GOLIM4, GOLT1B, GPATCH1, GPS1, GRK2, GRK7, GSR, GSTM2, GSTM4, GSTT2B, GTF2A1L, GTF2F2, HADH, HAUS8, HBA2, HELZ2, HES4, HEXD, HIGD2A, HLA-DQA1, HLA-DQB2, HLA-DRB1, HMOX1, HNRNPA1, HNRNPH1, HPX, HSD17B7, HSP90B1, HSPB8, IBA57, IDH3B, IFIT5, IFNAR1, IFNGR2, IGF1R, IGF2BP2, IGF2BP3, IGFBP3, IL10RA, IL4R, IL5RA, IL7, ILK, INSR, IQCC, IQGAP2, IQSEC3, ITIH1, ITLN1, ITPK1, KANSL1, KATNIP, KCNQ3, KCTD10, KCTD21, KDELR2, KDM4C, KHDRBS3, KIAA0232, KIF13A, KIF9, KLF4, KLRC3, KLRF1, KRT15, KRT17, L1TD1, LAMA3, LASP1, LEP, LHX4, LILRB1, LMNB1, LMOD3, LPIN2, LRP2, LRP6, LRP8, LRRIQ3, LSM14B, LTA4H, LUC7L3, LYG1, LZTFL1, MACF1, MACROD2, MAD1L1, MAD2L1BP, MAGI2, MAP3K20, MASP1, MAST3, MATCAP2, MCF2L, MCOLN3, MED6, MEGF8, METTL26, MFN1, MGRN1, MIA2, MMP14, MOB1A, MOB3A, MOCOS, MPND, MRGBP, MROH9, MRPL14, MRPL53, MRPS31, MRS2, MTARC1, MTERF4, MTF2, MTHFD1L, MTHFR, MTUS1, MX2, MYH10, MYH15, MYO18B, MYO3B, MYOC, MZF1, NAA15, NAA16, NAP1L1, NAPSA, NBAS, NCLN, NDUFA10, NDUFA6, NDUFAF1, NEDD4L, NFATC2, NFATC3, NKD2, NLRC3, NLRP1, NLRP12, NOL6, NOM1, NOTCH4, NPLOC4, NPM1, NRGN, NSMAF, NTRK3, NUDC, NUDT13, NUP107, NUP210, NUP210L, NUSAP1, OBSL1, ODAD2, OGFOD3, OPA1, ORMDL3, OSBPL6, OTUB1, PADI2, PAK4, PALD1, PARD3B, PARM1, PBK, PBX1, PBX2, PCBD2, PCDH15, PDE6A, PDGFA, PDGFRB, PELI1, PEPD, PGAP6, PGF, PHAX, PHF14, PHF2, PHGDH, PI16, PI4K2A, PI4K2B, PIAS4, PIWIL2, PKD2L1, PKIG, PKP4, PLA2R1, PLD4, PLEKHA4, PLEKHG2, PLK4, PLPP7, PLXNA4, POLE2, POLR1A, POLR1D, POMZP3, PON1, PPIL2, PPL, PPM1B, PPM1F, PPM1H, PPP2R5A, PPP2R5D, PRDM4, PRKAB2, PRKCI, PRPF31, PRR5, PRSS57, PSD2, PSD4, PSMC4, PTBP1, PTGR1, PTPN13, PTPRM, PTTG1IP, PXDC1, PZP, QKI, RAB11B, RAB38, RAB3C, RAB40C, RAB5IF, RAPGEF1, RASA4B, RASSF6, RBM39, RBP1, RBP4, RCL1, RCN1, RDH13, RELA, RER1, RETSAT, RFX2, RGL1, RHBDL1, RILPL1, RIOK2, RND1, RNF167, RNF168, RPL11, RPL14, RPL22L1, RPL26L1, RPL30, RPL7, RPS12, RPS23, RPS27L, RPS6KB2, RPS9, RPUSD1, RRP36, RUFY1, SAA2, SAXO6, SCN1B, SCN7A, SCN8A, SCUBE1, SDCBP, SDK2, SEC14L3, SEC24A, SEL1L, SEMA4B, SEMA4D, SEMA5A, SEMA5B, SENP5, SEPTIN9, SERPINB8, SESN3, SFRP4, SHC2, SHOC1, SIGIRR, SIPA1L2, SIRT7, SLAMF1, SLC12A6, SLC16A12, SLC16A5, SLC16A9, SLC25A24, SLC26A1, SLC29A4, SLC2A6, SLC35B3, SLC38A4, SLC38A9, SLC44A4, SLC46A3, SLC4A7, SLC5A5, SLC60A2, SLC66A2, SLC7A10, SLC7A9, SLC9A8, SLC9C2, SLIT3, SLX4, SMARCD2, SMPDL3A, SMUG1, SNX7, SPA17, SPARCL1, SPATC1L, SPDYA, SPDYE3, SPEG, SPG21, SPG7, SREBF2, SRP9, STARD13, STIM1, STK10, STK33, STK35, STRBP, STX6, SUCLG2, SULT1B1, SUN1, SYF2, SYNDIG1, SYNGR1, SYNGR2, TACR2, TANC2, TANGO2, TATDN3, TBX3, TCEA1, TCERG1L, TCF4, TCF7L1, TFPI2, TG, TGM4, THADA, THOC6, TIMCC, TLK2, TMCC1, TMED3, TMEM144, TMEM160, TMEM176B, TMEM183A, TMEM184A, TMEM254, TMEM33, TMEM39A, TMEM45B, TNFRSF10B, TNIP1, TNS1, TOGARAM1, TOPBP1, TOR1B, TPSAB1, TPSD1, TRAF3, TRAF3IP2, TRAPPC2L, TREML4, TRIM46, TRIM65, TRIT1, TRPC1, TRUB2, TSKU, TTC22, TTC3, TTC39A, TUBE1, UBALD2, UBE2J2, UNC13B, URB2, USF1, USP48, USP6NL, UTP11, VASP, VIRMA, VNN2, VPS13A, VPS37B, VWA5B1, WASHC2C, WDR5, WDR7, WLS, WNT4, XRCC2, XRN1, YJU2, ZBTB20, ZBTB40, ZC3H3, ZC3HC1, ZFP28, ZNF133, ZNF223, ZNF280D, ZNF318, ZNF333, ZNF354C, ZNF438, ZNF44, ZNF443, ZNF484, ZNF564, ZNF706, ZNF710, ZNF860, ZNF93, ZNFX1, ZSCAN31
Column: 12864_2022_8405_MOESM6_ESM.xlsx-Table_S10-Unnamed_12

Genes (678): AAAS, ABCC8, ABCC9, ABCF3, ABHD1, ABRAXAS2, ACAD10, ACER2, ADA2, ADAM8, ADAMTS12, ADAMTS14, ADAR, ADCY5, ADCY6, ADCY8, ADD1, ADGRL4, ADGRV1, AFG3L2, AGPAT1, AHCYL1, AHI1, AIM2, AK4, AKAP13, AKR1A1, AKR1B1, AKT3, ALDH1A2, ALPG, AMMECR1L, AMPH, ANKLE2, ANKRD12, ANO10, ANP32A, ANXA2, ANXA6, AP5Z1, APBA2, APH1A, APLP2, APOBEC3B, APOE, APP, AQP5, ARFGAP2, ARFRP1, ARHGAP10, ARHGAP45, ARHGDIB, ARHGEF12, ARHGEF3, ARL16, ARRDC2, ASXL1, ATAD2, ATF5, ATF7IP, ATP12A, ATP2A2, ATP5F1D, ATP6V1E1, ATP6V1H, ATP8B3, B3GAT2, B3GLCT, BAHD1, BAMBI, BAZ2A, BCL9, BDH1, BGLAP, BPGM, BPI, BRCA2, BRD1, BRI3, BTF3L4, BTN3A2, BTNL3, C14orf93, C1QTNF4, C1orf52, C2CD4C, C2orf72, C3, C9, C9orf40, C9orf43, CA14, CACNA1C, CADM1, CADM2, CALCOCO2, CALML6, CAPZA1, CAST, CATSPERQ, CCBE1, CCDC102A, CCDC167, CCDC59, CCND3, CD59, CDC37L1, CDC45, CDH23, CDH8, CDK12, CDK14, CDKN2AIP, CEP295, CERKL, CFAP100, CFAP44, CHD7, CHMP4B, CLEC12A, CLEC2B, CLEC2L, CLN5, CMAS, CMC1, CNGA1, CNPY4, CNTN4, COG7, COL19A1, COL24A1, COL4A2, COLQ, COQ5, CPQ, CPT1A, CPT1B, CPVL, CPZ, CR1, CRACR2B, CRYBA1, CRYZL1, CTTN, CTTNBP2NL, CUEDC1, CUL4A, CYLD, CYP26B1, CYP4A11, CYTH4, D2HGDH, DCAF10, DEF8, DEFA4, DENND2D, DENND5A, DHRS4L2, DIS3L, DLEC1, DNAAF3, DNAH8, DNAH9, DNAI3, DNAJC14, DNAJC3, DNAL1, DNASE1L3, DPP8, DRC1, DST, DTD1, DTL, DUSP16, DYNC1I2, ECHS1, EGFLAM, EHBP1L1, EIF2B1, EIF2S1, EIF4A2, EIF4A3, ELOVL3, ENDOV, ENO1, ENTREP1, ENTREP2, EPB41L2, EPCAM, EPHA3, EQTN, ERAP2, ERCC3, ERICH3, ETV6, EXOC6B, FABP5, FAM110A, FAM110B, FAM120A, FAM131A, FAM171B, FAM181A, FAM209A, FAM234A, FAM3B, FANCE, FBN2, FBP1, FBXL20, FBXO39, FBXO4, FERMT3, FLOT1, FMNL1, FN3K, FOCAD, FOXJ2, FPR3, FRMD4B, FRMPD2, FRY, FTSJ3, GADL1, GAK, GALNT14, GAP43, GAPVD1, GATAD1, GDE1, GDPD5, GEM, GFPT1, GGNBP2, GGT6, GLG1, GLT1D1, GLYR1, GNA15, GOLGA2, GOLIM4, GOLT1B, GPATCH1, GPS1, GRK2, GRK7, GSR, GSTM2, GSTM4, GSTT2B, GTF2A1L, GTF2F2, HADH, HAUS8, HBA2, HELZ2, HES4, HEXD, HIGD2A, HLA-DQA1, HLA-DQB2, HLA-DRB1, HMOX1, HNRNPA1, HNRNPH1, HPX, HSD17B7, HSP90B1, HSPB8, IBA57, IDH3B, IFIT5, IFNAR1, IFNGR2, IGF1R, IGF2BP2, IGF2BP3, IGFBP3, IL10RA, IL4R, IL5RA, IL7, ILK, INSR, IQCC, IQGAP2, IQSEC3, ITIH1, ITLN1, ITPK1, KANSL1, KATNIP, KCNQ3, KCTD10, KCTD21, KDELR2, KDM4C, KHDRBS3, KIAA0232, KIF13A, KIF9, KLF4, KLHL23, KLRC3, KLRF1, KRT15, KRT17, L1TD1, LAMA3, LASP1, LEP, LHX4, LILRA3, LILRB1, LMNB1, LMOD3, LPIN2, LRP2, LRP6, LRP8, LRRIQ3, LSM14B, LTA4H, LUC7L3, LYG1, LZTFL1, MACF1, MACROD2, MAD1L1, MAD2L1BP, MAGI2, MAP3K20, MASP1, MAST3, MATCAP2, MCF2L, MCOLN3, MED6, MEGF8, METTL26, MFN1, MGRN1, MIA2, MMP14, MOB1A, MOB3A, MOCOS, MPND, MRGBP, MROH9, MRPL14, MRPL53, MRPS31, MRS2, MTERF4, MTF2, MTHFD1L, MTHFR, MTUS1, MX2, MYH10, MYH15, MYO18B, MYO3B, MYOC, MZF1, NAA15, NAA16, NAP1L1, NAPSA, NBAS, NBPF15, NCLN, NDUFA10, NDUFA6, NDUFAF1, NEDD4L, NFATC2, NFATC3, NKD2, NLRC3, NLRP1, NLRP12, NOL6, NOM1, NOTCH4, NPLOC4, NPM1, NRGN, NSMAF, NTRK3, NUDC, NUDT13, NUP107, NUP210, NUP210L, NUSAP1, OBSL1, ODAD2, OGFOD3, OPA1, ORMDL3, OSBPL6, OTUB1, PADI2, PAK4, PALD1, PARD3B, PARM1, PBK, PBX1, PBX2, PCBD2, PCDH15, PDE6A, PDGFA, PDGFRB, PELI1, PEPD, PGAP6, PGF, PHAX, PHF14, PHF2, PHGDH, PI16, PI4K2A, PI4K2B, PIAS4, PIWIL2, PKD2L1, PKIG, PKP4, PLA2R1, PLD4, PLEKHA4, PLEKHG2, PLK4, PLPP7, PLXNA4, POLE2, POLR1A, POLR1D, POMZP3, PON1, PPIL2, PPL, PPM1B, PPM1F, PPM1H, PPP2R5A, PPP2R5D, PRDM4, PRKAB2, PRKCI, PRPF31, PRR5, PRSS57, PSD2, PSD4, PSMC4, PTBP1, PTGR1, PTPN13, PTPRM, PTTG1IP, PXDC1, PZP, QKI, RAB11B, RAB38, RAB3C, RAB40C, RAB5IF, RAPGEF1, RASA4B, RASSF6, RBM39, RBP1, RBP4, RCL1, RCN1, RDH13, RELA, RER1, RETSAT, RFX2, RGL1, RHBDL1, RILPL1, RIOK2, RND1, RNF167, RNF168, RPL11, RPL14, RPL22L1, RPL26L1, RPL30, RPL7, RPS12, RPS23, RPS27L, RPS6KB2, RPS9, RPUSD1, RRP36, RUFY1, SAA2, SAXO6, SCN1B, SCN7A, SCN8A, SCUBE1, SDCBP, SDK2, SEC14L3, SEC24A, SEL1L, SEMA4B, SEMA4D, SEMA5A, SEMA5B, SENP5, SERPINB8, SESN3, SFRP4, SHC2, SHOC1, SIGIRR, SIPA1L2, SIRT7, SLAMF1, SLC12A6, SLC16A12, SLC16A5, SLC16A9, SLC25A24, SLC26A1, SLC29A4, SLC2A6, SLC35B3, SLC38A4, SLC38A9, SLC44A4, SLC46A3, SLC4A7, SLC5A5, SLC60A2, SLC66A2, SLC7A10, SLC7A9, SLC9A8, SLC9C2, SLIT3, SLX4, SMARCD2, SMPDL3A, SMUG1, SNX7, SPA17, SPARCL1, SPATC1L, SPDYA, SPDYE3, SPEG, SPG21, SPG7, SREBF2, SRP9, STARD13, STIM1, STK10, STK33, STK35, STRBP, STX6, SUCLG2, SULT1B1, SUN1, SYF2, SYNDIG1, SYNGR1, SYNGR2, TACR2, TANC2, TANGO2, TATDN3, TBX3, TCEA1, TCERG1L, TCF4, TCF7L1, TFPI2, TG, TGM4, THADA, THOC6, TIMCC, TLK2, TMCC1, TMED3, TMEM144, TMEM160, TMEM176B, TMEM183A, TMEM184A, TMEM254, TMEM33, TMEM39A, TMEM45B, TNFRSF10B, TNIP1, TNS1, TOGARAM1, TOPBP1, TOR1B, TPSAB1, TPSD1, TRAF3, TRAF3IP2, TRAPPC2L, TREML4, TRIM46, TRIM65, TRIT1, TRPC1, TRUB2, TSKU, TTC22, TTC3, TTC39A, TUBE1, UBALD2, UBE2J2, UNC13B, URB2, USF1, USP48, USP6NL, UTP11, VASP, VIRMA, VNN2, VPS13A, VPS37B, VWA5B1, WASHC2A, WASHC2C, WDR5, WDR7, WLS, WNT4, XRCC2, XRN1, YJU2, ZBTB20, ZBTB40, ZC3H3, ZC3HC1, ZFP28, ZNF133, ZNF223, ZNF280D, ZNF318, ZNF333, ZNF354C, ZNF438, ZNF44, ZNF443, ZNF484, ZNF564, ZNF706, ZNF710, ZNF860, ZNF93, ZNFX1, ZSCAN31
Column: 12864_2022_8405_MOESM6_ESM.xlsx-Table_S10-Unnamed_21

Genes (32): AHCYL1, ARHGAP32, ATRIP, CAST, CASZ1, CXCL3, DUOXA1, FLG, IMPDH1, LIX1, LVRN, LYL1, MAPK10, MXRA7, NTRK1, ORM1, PAX8, PCBP2, PDE6B, PLEKHO2, PTPN6, PXDN, RPL18, SORD, SPATC1L, TFCP2L1, TPO, ZBTB41, ZFAT, ZNF211, ZNF491, ZNRF1
Column: 12864_2022_8405_MOESM6_ESM.xlsx-Table_S11-Table_S11_Sex-specific_stQTLs_identified_using_Sex-SNP_interaction_terms; 12864_2022_8405_MOESM6_ESM.xlsx-Table_S11-Unnamed_7

Genes (69): ADH6, AHCYL1, AJAP1, ARHGAP32, ASB2, ATAD2B, ATRIP, CAST, CASZ1, CD59, CLEC2L, CNTN6, CXCL3, DEDD, DTL, DUOXA1, EIF5, FABP5, FGFBP2, FLG, GLS, IMPDH1, LIX1, LVRN, LYL1, MAPK10, MCF2L, MEF2C, MINPP1, MTHFSD, MXRA7, MYO10, NTRK1, ORM1, PAX8, PCBP2, PDE6B, PDE9A, PET117, PFAS, PKP1, PLAU, PLEKHO2, PTPN6, PXDN, R3HCC1L, RAPGEF2, RFESD, RPL18, RPL28, SH3YL1, SIAH1, SLC29A4, SORD, SPATC1L, STRIP1, SUSD3, TECPR2, TFCP2L1, TMEM129, TPO, UBE2M, VNN1, ZBTB41, ZFAT, ZNF155, ZNF211, ZNF491, ZNRF1
Column: 12864_2022_8405_MOESM6_ESM.xlsx-Table_S11-Unnamed_10; 12864_2022_8405_MOESM6_ESM.xlsx-Table_S11-Unnamed_17

Genes (42): ADH6, AHCYL1, AJAP1, ASB2, ATAD2B, CD59, CLEC2L, CNTN6, DEDD, DTL, EIF5, FABP5, FGFBP2, GLS, MAPK10, MCF2L, MEF2C, MINPP1, MTHFSD, MXRA7, MYO10, PAX8, PDE9A, PET117, PFAS, PKP1, PLAU, R3HCC1L, RAPGEF2, RFESD, RPL28, SH3YL1, SIAH1, SLC29A4, STRIP1, SUSD3, TECPR2, TMEM129, UBE2M, VNN1, ZNF155, ZNRF1
Column: 12864_2022_8405_MOESM6_ESM.xlsx-Table_S11-Unnamed_20; 12864_2022_8405_MOESM6_ESM.xlsx-Table_S11-Unnamed_27

Genes (8): CELF1, HNRNPF, HNRNPL, MBNL1, SFPQ, SRSF3, TRA2B, YBX2
Column: 12864_2022_8405_MOESM3_ESM.docx-0-RBP
Caption: is possible to determine the regulatory mechanisms underlying an eQTL. For example, genetic variant rs**3**  Additional file 3. Contains additional tables (Table S3, S4, S7, S8, and S9) and figures (Fig. S1 and S2) related to enrichment of RBP binding sites, enrichment of histone modifications using GARFIELD, and genic distribution of stQTLs/eQTLs after LD filtering

Genes (171): AARS1, AGGF1, AKAP8L, ALKBH1, ALKBH5, ATXN2, AUH, BCCIP, BUD13, CAPRIN1, CDC40, CELF2, CNBP, CPSF1, CPSF2, CPSF3, CPSF4, CPSF6, CPSF7, CSTF2, CSTF2T, DDX24, DDX3X, DDX42, DDX55, DDX59, DDX6, DGCR8, DHX30, DICER1, DIS3L2, DKC1, DROSHA, EFTUD2, EIF3A, EIF3B, EIF3D, EIF3G, EIF3H, EIF4A3, EIF4G2, ELAVL1, EWSR1, EZH2, FAM120A, FASTKD2, FASTKD4, FBL, FIP1L1, FKBP4, FMR1, FTO, FUBP3, FUS, FXR1, FXR2, GEMIN5, GNL3, GPKOW, GRSF1, GRWD1, GTF2F1, HLTF, HNRNPA1, HNRNPA2B1, HNRNPC, HNRNPD, HNRNPF, HNRNPH1, HNRNPK, HNRNPM, HNRNPU, HNRNPUL1, IGF2BP1, IGF2BP2, IGF2BP3, ILF3, KHDRBS1, KHSRP, LARP4, LARP7, LIN28A, LIN28B, LSM11, MBNL2, METAP2, METTL14, METTL3, MOV10, MTPAP, NCBP2, NCBP3, NKRF, NOL12, NONO, NOP56, NOP58, NPM1, NSUN2, NUDT21, PCBP2, PPIG, PPIL4, PRKRA, PRPF8, PTBP1, PUM2, PUS1, QKI, RBFOX2, RBM10, RBM15, RBM15B, RBM22, RBM27, RBM47, RBM5, RBPMS, RO60, RPS11, RPS3, RPS5, RTCB, SAFB2, SBDS, SERBP1, SF3A3, SF3B1, SF3B4, SFPQ, SLBP, SLTM, SMNDC1, SND1, SRRM4, SRSF1, SRSF7, SRSF9, SSB, STAU1, SUB1, SUGP2, SUPV3L1, TAF15, TARBP2, TARDBP, TIA1, TIAL1, TNRC6A, TNRC6B, TNRC6C, TRA2A, U2AF1, U2AF2, UCHL5, UPF1, WDR33, WTAP, XPO5, XRCC6, XRN2, YBX3, YTHDC1, YTHDC2, YTHDF1, YTHDF2, YTHDF3, YWHAG, ZC3H7B, ZNF622, ZRANB2
Column: 12864_2022_8405_MOESM3_ESM.docx-4-RBPs; 12864_2022_8405_MOESM3_ESM.docx-5-RBPs

Paper: PMC8915503 (part 2 of 2)
